Paper: PMC10845958
Gene lists read by software from the paper's tables and supplementary files (Rummagene). Names were converted to human gene symbols, whatever the organism studied; row order is not kept.

Column: spectrum.03263-23-s0002.xlsx-SNP-Variant_Codon
Genes (12): AGT, ATM, CAT, FLVCR2, GCA, GGCT, GGT1, GLS, GUCY2C, PCYT1A, QPCT, SERPINA1
